Paper: PMC6920326
Gene lists read by software from the paper's tables and supplementary files (Rummagene). Names were converted to human gene symbols, whatever the organism studied; row order is not kept.

Column: mmc1.docx-3-Symbol
Caption: Multimedia component 1
Genes (12): ANKRD6, ARHGAP8, BMAL1, FIBCD1, GPX2, ID1, INSL5, NACC2, NKX6-2, PKIB, SSTR2, TMEM65
